Source: Rummagene, which extracts columns of genes from supplementary tables. Genes are given as human symbols even where the study used another organism, and not in the table's order.

Genes (15): TSPAN1, BTN3A1, TGFBR3, SGCB, THBD, P2RX7, LY6D, CD68, ACE, ABCG2, GYPC, SLC6A12, ADAM23, PLA2R1, SEMA4D
Column: 40478_2024_1751_MOESM3_ESM.xlsx-15_chordoma_candidates_FINAL-Supplementary_Table_S2_Top_ranked_chordoma_candidate_markers

Paper: PMC10921702
